Paper: PMC12721125 (part 6 of 164)
Source: Rummagene, which extracts columns of genes from supplementary tables. Genes are given as human symbols even where the study used another organism, and not in the table's order.

Column: peerj-13-20467-s006.xlsx-c5_go_v2023_2_Hs_symbols-Unnamed_46
Genes (2394): BOK, HFM1, SHC1, CAPRIN2, ADRA1B, HCN2, AKR1C3, HLA-DMB, AGXT, HTD2, RAB8A, DDX47, NRIP1, G3BP1, SHFL, CHRM1, ELAPOR1, VAV2, TOP2A, PLS1, TSPAN13, SFRP1, INCENP, RHO, GRIN2A, TAS2R13, DAZ3, CPNE1, KCNE3, ACOX2, PKHD1L1, EIF2A, TRPV4, HIPK1, MRTFA, BCAP31, XBP1, MID1IP1, IRS1, COPG2, SLC25A2, SGCE, PRTFDC1, TBXA2R, AIM2, QSOX1, CYP4A11, IFNA7, UBXN1, EFNA2, CACNA1C, FOXJ2, ELAC1, PCK1, SCN1A, MGAT5B, LHX4, CALCR, UCHL5, RHOB, GALNT3, CCL3L1, PLA2G4E, PARP3, BIRC2, G6PD, CORO1A, WNT9B, CGA, RBCK1, EPHB1, DRD5, COL25A1, SLC24A2, BID, ADIPOQ, INS, ECE1, CTBP2, PLXNA3, IFNAR1, GABRP, CACNG1, HES5, SYT17, EIF2AK2, TJP1, F2R, EDEM2, CD81, INSRR, TEAD4, GSDMD, TTC8, KDM6B, ANPEP, EGLN1, ALDH1A2, EDA, NSUN2, CD40, UGT1A1, NUP88, UGT2B7, PIK3R1, MAVS, GADD45G, TAS1R2, AP3B1, EPGN, UBE2B, COMMD9, TRIM25, MRPL2, MAP2, COMMD6, CLDN4, CBX4, OBSL1, PML, CPAP, PAX2, NFE2L2, ZDHHC2, AFG3L2, PRKAA1, FOXF2, MRPL45, FBXO4, SLC22A3, AKNA, GPR4, PTPA, NFIB, ELOVL4, TNIP1, MAP3K10, SLC4A2, ATP1A4, ESRRG, SMAD4, PDIA2, GNMT, ZC3H7A, PDPK1, APOA5, EPS15, IL16, SPC25, COX6A2, HSPA4, SLC6A3, POLR2H, SNX17, RAB7B, ELL3, CECR2, CXCL11, DCN, CORIN, PSMA8, ATP6V1C2, DPF2, HLA-DPA1, ATP5F1D, NES, EGFLAM, SFRP4, AWAT1, ATF5, HOXB2, IREB2, PLA2G2F, TAS2R8, PELO, OSBPL2, H2BC8, PSME1, BMPR1B, GRHL3, SUN1, DACT1, PLEKHH2, LRRC17, CDK16, ASAP1, LEF1, IFT54, C1QL3, VSIR, CALCRL, SLC7A13, CCN4, TNFSF11, OLR1, CNTFR, CASQ2, HDAC4, BLOC1S2, FAM170B, GABRB2, ID2, RPL5, HACD3, BABAM1, CTSO, ACTG1, GSG1L, WHRN, TNFAIP3, APOE, AKAP8, TUBGCP6, SGK3, PRRG4, UBQLN3, LGALS9, LGALS9B, AK7, SLC5A6, HEYL, CEACAM1, ROBO3, PASK, ATP9A, CHMP2B, CASR, TMEM41B, MSH5, FANCD2, ITGB4, CDC73, CPT1A, HNRNPA3, KRTAP1-4, GOT1, NDUFS7, GUCY2F, SLC1A3, IFI30, SNRPE, NDUFS8, DHX15, SLC28A1, ALG5, C7, TRIM68, DYNLT1, SKP2, TECTA, EPAS1, CD3D, SPTY2D1, COL5A3, LRRC8A, NSG1, PLN, APPL1, RLF, SCN7A, CARD8, TYRP1, SIRT4, ITGA4, ETS1, FTO, TMEM98, KLHL12, FOXO1, CD79A, PIP4K2C, TLN1, RPS27A, GALP, DUSP18, RNASE1, ANGEL2, SUPT6H, FOXC2, C9orf72, SYT13, SCAP, GLIS2, HECTD1, ATP6V1D, CFTR, ICE2, CSRNP2, NTNG1, ASB5, APBB2, C1QBP, PCDHB15, C1RL, ARPC5L, GSTM1, LDB1, ENPP4, HOXD10, PLA2G4A, STK11, RANGRF, TAF7, RBPJ, FAIM2, LDLRAP1, WDPCP, HOXB1, APPL2, RORB, DCHS1, COA8, CCDC88B, GALNT17, SLC5A8, WDR5, BDKRB2, LLGL2, CST6, ZBTB16, BRSK2, BTNL9, PRICKLE2, GRIN2C, GNL3L, METTL3, TDRD1, MAGI2, CATSPERZ, PTPRN, RB1, CHMP4C, CST2, FOXP2, KIF21B, CACNB4, OSBPL5, NAA50, AGBL4, LAMB1, XRN1, CDKL1, GRID1, RGS2, NECAB1, SPG7, IFNA5, GADD45A, NDUFC1, AMPD3, CERS6, CTSV, PLEKHA1, PDE3B, IL13, DNAJB6, NCAPD2, CCL15, BOD1, RAB11B, CDC20, ARMCX3, TLR4, IL15, RANBP3L, PES1, LHX2, PHLDB1, LIM2, SCPEP1, BAP1, TTBK2, CSF1, SNTA1, WDR45, DLX5, REC8, CYP2C8, ETAA1, GPAA1, GPC1, ZEB1, ALDH16A1, MRPL19, EXOSC5, NQO2, BMP5, THBS1, MYADM, ITGB1, CR1L, TIPRL, ACSM2B, NUP85, CERT1, GPNMB, UBQLN1, CAVIN4, SLAMF1, CHD8, BCL6, CCRL2, GSTP1, ATP6V1E2, SLC27A2, CHD3, MRNIP, MYH9, RPL14, KCNAB2, STX7, CCDC136, BCL11B, WNT7B, RDH14, C14orf39, OVOL1, GDF9, GMCL2, SOCS1, FMR1, SLC25A12, AICDA, IFNA6, CDKL5, ATP4B, DCPS, PTK2, GNAZ, ALDH5A1, HDAC1, ARFGEF2, TRIAP1, DYNC1H1, COMMD1, GBP3, SCAF8, CCL11, PDE5A, DNAH1, CHRNB2, RAB1A, IL2, ELP6, IFNA2, MITF, EFNA5, C1QTNF9, KRT33B, MAOB, ATXN7, PLA2G15, RAB34, THRB, PTGS2, LDLR, PEX26, RXRA, CDH11, ARHGAP22, NEDD4, AP2M1, COP1, MAPK14, RNLS, RELA, TRIM63, FKBP1B, ASIC3, EIF3G, ACAT1, ERCC6, MIB1, BCCIP, B3GALT1, HSPA1A, EXTL3, GAS6, NDUFS2, ARPC1A, CC2D1A, CYP7A1, CAPN3, DOC2B, CITED2, ADAMTS9, PKIG, CMA1, SMAD7, SASH1, KDM2A, CPT1B, CDH8, GUCA1ANB-GUCA1A, ANGPT2, G3BP2, KAT2B, IL12RB1, FGF8, CYP2W1, HAND1, EXOC3, CHMP1A, BRD8, B3GAT1, FBXW11, HHAT, CDKN2D, HSPB1, RARB, NEB, KERA, ANKRD23, TFG, NCOA1, SYF2, STK40, VWC2, INSIG1, CLK4, CDK5RAP1, NDST4, NIPBL, HMGB1, SLC26A6, DSG1, SCNN1G, POLE, NR1H3, CXCL8, CHD7, KCNJ2, FAM9C, MCCC1, CCL25, PPAT, XCL1, LDLRAD4, IL6R, CLDN9, AURKAIP1, GABRQ, MMRN1, USF1, CAMK1, OCLN, SAV1, STRC, BANK1, C2CD4B, RPL32, TTLL4, DMTN, ANK3, INHBB, STAP1, RCC2, ALOX15B, CX3CR1, PLD2, IRX3, NBEAL2, CLN8, LRP2, DAG1, MAPK8, ASZ1, TSPO, AGPAT5, CDCA5, TBX5, MYC, CFAP68, OLFM1, GPR15LG, GPC4, TP53, DEFA6, ACSL1, BMP6, LSR, FUZ, WDR76, CD24, FGA, SRP9, MBD2, NECTIN2, LOC102724560, STAM2, MFGE8, RPL29, ARHGAP35, PRKCQ, DEF6, YTHDF1, CNNM4, MACROH2A1, C8orf44-SGK3, CEPT1, SPRY2, STPG1, PADI2, RAB5C, FBXW7, UTP20, AP1S3, ADGRE2, MLF1, DTX4, UCP2, CCR7, BCL7B, PYGM, EFNA1, LIMK1, GCC2, CDKAL1, TAT, POU4F1, MTAP, YEATS4, SHD, SETD7, ADRA1A, RASGRP1, SLC8A1, FLNA, ITGAV, NOTCH1, CYSLTR1, BDH1, TENT4A, EMD, LIPE, CNTN2, PPP3CB, SHLD2, PTH1R, FREM3, FZD5, PELI1, AGER, CHMP3, PRKCH, APIP, CTTN, NDUFA9, MYH6, PTAFR, PIK3R2, DENND2B, ARHGAP4, ZC3H12A, UNC5C, ATG5, CCP110, PTPN2, CDK5RAP3, ITPR1, GAL3ST4, TAF11L3, ZAP70, B3GNT9, MYLK, AVPR1B, CCL16, CDS1, ATP13A2, F2, TIE1, ADIPOR1, GOLGA6C, DMGDH, ATM, DMRT3, CATSPERE, DMRTC2, COTL1, ANAPC11, B3GNT4, RAC3, TAF1L, ATP7A, BSG, AMIGO3, MNX1, CHRNA7, SIRT7, KCNC1, TTLL1, BMP7, SNAPC1, P2RY12, ATRX, TPCN2, ALG10B, BHMT, DNMT3A, C3AR1, AMBP, NUP210L, ARRDC4, CHFR, LARP7, FOXP3, DLG1, MLLT10, RIOK3, MT-ND6, MAK, ARL5A, BAG2, CENPX, SLC43A3, HTRA3, IPMK, ANXA1, DNER, CSTA, MECP2, ENPEP, BRF2, MBNL1, ASB2, PRL, SPARC, NLGN3, DNAAF8, FGG, ALDOC, PTGES3, PF4V1, TSPYL5, MAPDA, TICAM2, DCAF12, BIK, NPB, NARS1, RAC1, MRPL52, BRD4, PRNP, IL20, RGMA, TRIP4, BTG2, IRX1, MAN1A1, SLC24A5, ASGR2, CASP9, SPAST, MTCP1, ARL6IP4, CCL5, ATP2B2, FUT1, CDK14, RAD51, CCNT2, ATOH8, HRG, HPX, TPR, CLOCK, HEMK2, CAMK2B, FA2H, CCDC63, CARMIL1, TXN, C6orf15, NCK1, EHD4, NDUFB5, S100A14, VNN1, DCTN2, IRGM, EXOSC8, ANK2, RNF207, HTR1A, DNAJA1, NGFR, BLVRA, FJX1, CELF3, APBA3, TBX20, FPR2, KCNB1, IRS2, FBXO48, BAG4, ATP2B3, ARID1A, TWIST1, KHDC3L, BMP2, EML4, BEST2, ACSM5, BLK, BLM, APBA1, PTH, GPR68, CARD9, TRAK1, FLT3, HFE, CRH, ISG20, PPARG, PDX1, MTBP, PRDX5, FGD2, DHCR24, EGFR, CALM1, GABRB1, CHUK, CENPC, EIF4G3, HPSE2, APOD, PLAC8, IL18, GATA6, IFI35, BCL2L11, FER, RPL41, IQSEC3, GNG8, ARHGAP40, PKM, GOT2, CEP120, GNAT2, TEX15, MED19, DNM2, CLEC4G, PRKCD, FEZ1, ZAN, VPS11, VEGFA, GTF2B, RFFL, RFC2, PCSK1N, SWAP70, PRKAG2, SASS6, ACHE, PLD4, STAC3, H4C15, PEX2, CASP7, LHCGR, ROCK2, N4BP1, MMP9, PRDX6, TRAK2, ASPH, AKAP12, ASRGL1, LAMP1, SAR1B, CD14, HMX2, TEX14, RREB1, CX3CL1, SORT1, FSTL4, DLX2, HCN1, ADCY2, ATP6V0E2, ATP9B, TSSK6, EREG, CENPI, TRPC5, CD83, DGKB, FOXJ1, PLTP, PAIP1, CD302, NOC2L, SUCNR1, FZD7, EIF2B3, DDX3X, GPS2, PLCB1, HMOX1, MAP2K5, ARL8B, PBX1, RUVBL1, BDNF, MRPL3, EPG5, USP10, RAPGEF3, FADD, DHFR, CXCL10, CYP4F22, HSPA1B, SNAI2, HTR1D, HOXA11, HLA-E, HBG1, TSLIG3B, NDE1, PER2, UBAC2, SLC44A1, POLR2K, PDLIM2, SLC46A1, SNX18, RC3H2, CHRNB4, DCP2, PTGR2, OR10A2, CCAR2, S1PR3, EIF4E, MTMR7, CALR, C2CD3, CCR6, IL4I1, DLD, MGAT1, TRAF4, JAK2, ARPIN, AP4M1, ARHGAP26, RBM47, NTRK2, ARHGEF2, RIPK1, BIRC6, BROX, TOR1A, PIBF1, MID2, CDC42EP2, CRB2, TMBIM6, AIFM3, SLC39A12, CLASP1, NKAP, EPHB2, ICAM5, GLRA3, SLC30A8, GPAT4, BRIP1, TAF1, IGBP1, ACADS, COL1A1, KDR, PEX13, MSMP, CRACR2A, GPRC5A, CCL3, SLC19A3, MTF1, ATP5MF, MCM3, TENM1, FHIP1B, RXFP2, BTNL3, ROMO1, FHL1, KCNMB4, PLA1A, ASCL4, SPTBN5, ACBD7, TH, PCMTD1, SCYL1, HAND2, CAV2, NPR2, CCNK, ANKRD49, GATA4, CD28, TNFRSF11A, COLEC10, AKR1B1, MGRN1, GAL, CSF3, APOH, DLL3, AKAP7, FXR2, LUZP1, RPA1, H2BC12, NCK2, GOLGA6A, HAUS1, MALT1, HSP90AA1, DELE1, GHRHR, IGF1R, NEUROG1, SYT12, AXL, CNPPD1, KRT28, OOEP, FTCD, LPXN, CLDN19, PIP5K1C, DMAC2L, SRA1, COLQ, CKAP5, ASB1, SOX17, RIT2, RBBP5, LEP, BRAF, PRKACA, COL3A1, EDNRB, HAAO, ATP5F1A, SLC35D1, GNS, ZP3, CCBE1, GPHRB, NEFL, CITED1, OR5AS1, OXTR, VPS37D, RGN, FBXL22, MAP1B, HRH1, PTPN11, SEC22B, CREM, IFT56, PALLD, MSGN1, IDH1, CFAP65, SLC35A5, ASS1, LAT2, SLC6A19, ATP5MC3, TRIT1, SLC8A2, TMEM14B, HMGA2, RPL37, ITGA2, ESRP2, NKX6-3, GABRA3, TBP, GATA2, H2AZ1, MDK, CCL18, NAE1, BAZ1B, S100A2, LILRA5, HINT1, ATP5PF, TMSB4X, PDGFRA, RUNX3, KCNIP3, CLASP2, SNCA, MTMR2, FREM2, PTCH1, NOS3, CAMK2D, DAPK1, BAG3, NECTIN1, ATP1A3, VPS54, CYC1, C4BPB, HLA-C, RNF128, CLEC18B, IFRD1, IQGAP2, AXIN1, PRKDC, MBD1, ORMDL1, DPP4, CPSF6, KCNG4, KCNE2, CYP17A1, POPDC1, FXN, GREM1, AHI1, SKP1, TAFA1, BECN1, COMP, GPRASP3, EPB41L5, DAB2, NRP1, CACNA2D2, LMNB2, BAG6, KIF14, CYFIP1, ALDH8A1, GPR37, SLC2A6, C6orf89, GNB3, KCNA5, BAIAP2, PXDN, SERPINB11, BRAP, EIF5B, KIF4A, RAD51D, CR1, IGF1, RAB26, SLC35B2, AKR1D1, CLDN1, RAD21, TMEM14A, HAS2, C6orf120, FERRY3, C3, ACSL4, YAP1, WNT3A, RTF1, FGF21, PCARE, ADRB3, CAMK2A, OTUD4, RCL1, NAA10, IHH, CABP2, FZD1, CD209, PRPF8, CASP5, CAPG, SUN2, HDAC6, PIP5K1A, ADGB, MAX, YWHAG, CNN1, CAMK4, SCRIB, CASP8, CD274, BMPR1A, GRIN2B, PGA3, CFAP58, ARHGEF5, PPP4R1, MESP1, CCDC57, ATL3, DISC1, CADM1, LHX8, BMAL1, ATP8A1, ADD3, SIRT6, NF2, TBX3, CRIPTO3, PRKD1, PPCDC, BLOC1S3, SDC4, ATP10B, VAMP8, SIRT1, MED17, SEMA4D, CNN2, FKBP1A, PIK3CD, POLK, PLAU, SH2D1A, ARF3, HS3ST5, FMO5, ECM2, ADGRL1, MRPL49, CEP43, EP300, NOLC1, B4GALT2, GPR151, CFAP69, KRT6C, FXYD3, DTX3L, PDCD6IP, KRT19, TBX21, NPS, WNT2, CACNA1E, PARN, AMIGO1, SESN2, OTOL1, ITGA8, CDH5, DSG2, ARHGAP33, FGF2, DUSP1, SYT11, SMAD3, ALS2CL, TRAP1, ALPL, CDK4, SHANK3, IL33, CFAP46, IL10, DEFA1B, TNKS, AK3, IFNW1, SHISA8, BMP8B, LRRC15, FCHSD1, TBXT, NDUFAF4, PLEK, CLMP, EDEM3, TNFRSF1A, AXIN2, PTPN18, CTDSPL, PTBP1, APBB3, PPP1R15A, SLC25A23, DERL3, PTPRC, CARTPT, PDHA2, TLR2, INSR, ALKBH7, ATF3, SOX9, CDC23, CYP2C18, AP2S1, EPHA1, H3C10, CA5B, PRG3, KCNMB3, CNOT9, DDT, CD1D, SLC13A5, FLOT1, ADGRG1, OPRK1, SCGB3A1, CYP26B1, ARF6, COL5A1, PTPRD, ARL11, DLX6, KIAA0753, CACNG2, NDST1, BTBD7, PDE4D, SENP6, PLGRKT, UTP15, DACT3, AURKB, TLK1, BBS5, ELANE, CDH9, SMPD2, SLC47A1, FHL3, NOX1, ARG1, CD4, MYRIP, ZFP36L2, NPRL2, AKT1, FGFR1, VSTM5, ATP1A2, SRI, OTUB2, FGF13, LIAS, PRPF19, HPGDS, CASP2, CILK1, LPCAT3, NMNAT2, F3, PEX5, FOXL2NB, GALR3, TAL1, AKIRIN1, ERFE, LUM, PLEKHF2, ANXA4, PRRX1, PQBP1, CCNT1, TIRAP, MYD88, EZH2, CLU, MYB, ANGPTL3, H4C4, FKBP5, SLC22A5, BMP3, GPLD1, TAS2R60, TNNT1, CAMK2N2, ARHGAP28, SH3D19, HDAC10, NFKBID, CLNS1A, CEACAM16, MAP2K3, SRSF9, TERT, EXOC6, RAB27A, SMPD1, WT1, PNPLA8, SPTBN4, CNFN, STYXL1, NCF2, SEPTIN5, METTL22, KLHL22, MCIDAS, NUDC, COL2A1, DKKL1, HTR2A, CLIP1, SEC23IP, SYNDIG1, HUS1, CAVIN3, IGF2BP1, CACNA1A, RIOX1, ALDH1B1, NLRP7, CCND2, PRDM7, ACLY, DUSP10, LCOR, TNN, AGT, FERMT3, PHB2, MSH2, MAPK8IP3, MRPL9, CRTC2, NDRG2, KDELR1, NRP2, XKR5, PICALM, NOMO2, CCL8, LCMT2, ANXA2, FBN1, CRBN, AKAP9, PRKCE, ATAT1, RPS15, ARHGAP6, TRAM2, ERLEC1, EPHA7, SYT2, PHKA2, CEP131, GZMM, ACSBG2, CTSD, DPM3, MED9, PAWR, RAD9A, CCL28, DUSP22, UBQLN2, NDUFA13, ARF4, RAB20, FGF1, TENT5A, SCN11A, RAPGEF2, SRP54, AGR2, PTF1A, ELMO1, TNNT2, BAX, STON1, ATP13A3, PHF2, ADGRV1, ETV2, APOA2, CASK, GPR3, EXOSC4, SLC1A7, PNPLA7, DBF4B, CENPV, PAX8, PRKG1, PIP4K2B, CLXN, SLC25A5, IFNL4, OAS1, ACSM3, ANXA11, USH2A, ECM1, DDA1, ISYNA1, EMG1, GPI, TIFAB, TMEM108, MYO1C, ANG, KIT, NPLOC4, CLK2, FIG4, EDN3, NDUFA1, CRYL1, PRAP1, BORCS5, PIP4K2A, MCTP2, PDGFB, PACSIN3, PSEN1, LIPA, RASA1, DRD2, MYF6, NOTUM, FBXO7, PLAT, BBS7, MIX23, HS2ST1, ALKAL1, MSC, EP400, NDUFA10, BPHL, MMP12, CXCL5, WNT5A, EEF1A1, PRMT6, MST1R, HLA-DQB2, CD160, HDAC2, TGFBR3, HELT, CELF4, MAP4, SLC2A4, ELOB, BRD7, DVL2, FGF23, SGK1, GNGT2, PRDX4, RRAS, CFHR5, PTX3, TWSG1, EIPR1, UBASH3A, RAD50, HRC, NCMAP, LAMTOR1, SEC16A, STRA6, HTR1B, GOPC, CHPT1, GATA3, CCL17, EHMT2, MYOG, GRIN1, TSPAN5, SLC46A2, AMH, TOMM20L, SF3B3, EMX1, EIF2AK4, PTGR1, MICAL3, ADGRL3, IL23R, CRKL, CACNG7, WHAMM, GLMN, SMURF2, OPN4, ERN1, NANOG, ALMS1, NID1, SULF1, SRF, CDC42EP4, LRRK2, VKORC1L1, ZFYVE28, CDK5, KLRD1, SLC16A4, SRC, GSN, INTS8, VHL, DACT2, AQP4, ATG14, FOXD1, CNOT6, ARID1B, MMP1, CDH23, ATF2, ARRB1, DNAI2, ERLIN1, ATF4, CDC25C, HNRNPD, MGST1, ATP5IF1, ANKRD2, BICD1, CPTP, LRIG2, TYK2, UBE2D4, LGALS3, GHSR, GDPD2, EIF3H, CUL4A, DMRTA2, CATSPER3, CHERP, STARD3, TM9SF1, DNM1L, LRPPRC, MAZ, ECE2, FECH, BIN1, KDM3A, POGLUT1, BRCA2, COX4I1, LITAF, GBA1, ANO9, PRPF40A, GRIK2, GZMB, CDC34, FARP1, CALM3, ENY2, ALOX5, MPDU1, WASF1, TSPAN2, OSGEP, CCND1, SIRPA, PWWP2A, BCL2L12, CSF2RA, EXOSC1, ALKBH3, DYNC2H1, IL34, DHRS4, PAPSS1, ARC, ATG3, STIM2, LTK, MMS19, RHOT2, PSMG2, RAC2, TP63, ITGA11, POLDIP3, STX5, IL1B, CEBPB, SEMA3E, RGL2, SRCIN1, PAN3, PMS2, DNAI1, EDN1, KPNA7, COX7A2, NLGN2, TLR9, ALPI, TYMS, CACNB2, GLI3, MTMR1, ASB13, STAT5B, ARID2, ZFP36L1, HSD17B7, PAK4, CCL20, RAB3D, KHNYN, WIZ, SPPL3, CCN1, RAB12, SLC16A1, PRG2, CNOT10, LRPAP1, MEN1, SESN1, GJA1, IMPDH2, NCBP2, EIF4A3, ASH1L, DRGX, LRP5, NUDCD3, TBX1, CCL19, PPP3R1, HOXD3, MT-CO3, DCLRE1C, CHADL, DAB2IP, CDK1, BTN2A2, LYN, DUS3L, CDC42EP1, HLA-G, FASTKD3, LAG3, BUB1, GRP, ATG2B, ARNT, EGF, BFSP1, GPER1, CACNG8, SLC20A1, ETFBKMT, MBP, GRIK3, AURKA, ELF4, SYCP2L, SLC12A5, FBXL2, GPR137C, LIN28A, GALNT1, DSE, ANGPTL6, INTS11, TRIR, DPYSL3, CCL24, PIGM, TUSC2, EPS8L2, SLC43A1, ISG15, CDK9, PARP10, PPFIA2, SHH, IL6, GRIK5, MPP4, SOX5, GRHPR, GLYATL1B, MIA3, ARFGEF1, NFYB, RPS3, ATP6V0D1, C5AR1, CACNA1H, DGKZ, NKX2-5, IDH3B, ARMC12, HECW1, F12, HACD1, FGB, B4GALT4, ADRB1, KCNJ5, EIF1, POLR2A, TNFRSF14, CFAP126, EIF4H, ARHGAP31, ATP5F1C, PNP, GUSB, FGF9, AVPR1A, DCLRE1B, DNAJC2, VDAC2, AKT1S1, EIF2S1, MMP15, CH25H, PTK2B, ANKRD1, ESRRB, LONP1, GIT1, CLCF1, TIMP4, CD44, TRIM62, BTAF1, SLAIN2, RPTN, FERMT2, CHSY1, HGF, CCR5, NLRP2, ETFA, SPRED3, ALS2, NOS1, DOCK7, LCE1B, GSTO1, AKAP5, BHLHE41, CC2D2A, BAIAP2L1, TERF1, CDHR3, TXNL4B, HLCS, AGTR2, MEF2C, GALE, MYO1G, HSP90AB1, PAXIP1, HEY2, CLCN2, FASLG, RADX, P2RX7, DGAT2, CBX5, EXOSC6, PPIE, PKD2, GPC5, MYT1L, NELFE, HNRNPH1, AMFR, GNG7, PIF1, INTU, HRAS, ANGPT1, SAMHD1, SRRD, SYNJ1, IAPP, WWOX, CAMK2N1, CDK5R1, SPN, MDM2, SLC15A4, DNAJC3, BPTF, ENO1, FCER2, REN, HSPA8, JAGN1, NRROS, KCNG1, DKK3, GRIA1, GLI1, CLNK, POU4F2, FKBPL, GRB2, HTRA2, PIKFYVE, H2BC10, DNAJB14, KCNIP2, PARK7, B4GALT1, APP, MTOR, LTF, LRRC47, CDKN2C, FAM107A, STX8, CLN3, RELN, EML2, DDX1, CCN3, FNTA, SYK, GDF11, TNFSF14, RBBP7, TYR, CHGA, CD1C, NRARP, PRKN, AR, HOXA10, THUMPD2, PLAG1, HNRNPU, UBE2D3, CSNK2A1, BLOC1S4, H1-0, NUDT15, CLDN7, TFAP2A, RBMX, FOXF1, ATP6V1G3, FPGS, MLLT6, PROX1, SEPTIN2, PLCG2, AQP10, MYMX, SELE, CDC42SE1, DLL1, EHHADH, CCT2, EIF4EBP2, GNPTAB, FGFR3, CRIM1, EIF4G1, CD36, TRAT1, KARS1, RFNG, GCLC, JPH2, PDHX, CFHR2, AMPH, PCSK9, AQP8, APOB, CD74, IL4R, ITGB3, CD200R1, MET, JDP2, ABCG8, SETD1B, SEMA4C, LILRA2, ACSS1, BTN3A1, IL2RA, ANKRD11, MAL2, DECR1, GGA2, ECT2, CAAP1, UNC13D, STAT6, LYPD1, TRPV3, RBM15, MEOX2, PDE6H, HIF1A, ILDR1, PLCL2, NFKB1, BRSK1, RS1, EYA1, SLC7A8, CAP1, MAD2L2, MTCL1, MAP2K7, GOLGA2, HSD17B13, KHDRBS1, IL23A, GSTK1, SMYD1, GFI1, ATP8A2, SSU72L6, PHETA2, H2BC1, ATR, MED6, KIFC2, SLIT3, SLC27A5, MEIOC, WDR1, NCOA4, ERC2, HES1, COBL, SUN5, SH2B3, GSKIP, RAB14, KCNE5, AMBRA1, PITPNM3, RAP1B, FLRT1, ATN1, PRKCB, IL7R, COL4A3, ODAD4, ZDHHC9, EDNRA, DTNBP1, TERF2IP, H3-3A, UMOD, CHTF8, SLX1A, TDRKH, GPD1L, GDNF, IMPACT, CRYAB, DUSP7, ANKLE2, DLG4, NCBP1, DDN, KRT15, OTP, USP44, OPRM1, COLGALT2, NUMA1, SLC9A1, LAPTM4B, KCNA3, MATCAP1, CES5A, ANXA3, PPM1A, PCDHGC3, EFHC1, CNN3, TTK, NDN, ATL1, SORBS1, NOD2, CLCN7, SENP8, IRF3, SLC38A4, MGST3, EIF3A, ALAS2, YARS2, NSUN3, FBH1, HDAC3, COX7C, MCRS1, PRELID3A, TFCP2, CXCL17, DHX37, WNT7A, LGR4, ERMN, CSRP3, TACR1, DYNLT2, GAP43, STAT3, BRCC3, RRM1, GDF2, LEPR, CPLX2, MSX2, EIF2B2, DYRK2, RAD1, CLC, PPP1R14D, TTC21B, ASXL1, APOA1, ORM1, SMC4, CALM2, KIF24, ADCY3, SYCP2, ACP6, KIF23, PLK3, KIF19, CTNNB1, TBC1D24, CLSTN1, KANK1, SLC25A37, IL12B, TIMM21, PIGS, AUTS2, IL17A, CDH6, AGO1, AIMP1, ARHGEF15, SLC17A2, CATSPERG, MYO7A, AGO2, AQP1, GSK3B, GCFC2, ADCY7, GCG, CHMP5, NKX2-2, GZMA, GCK, ZPR1, MAP1A, JARID2, NFKBIZ, ARHGAP42, NPC1L1, SLC12A7, FAF1, SPEF1, FMO2, GORASP1, MYOC, GATA1, CNKSR3, GLE1, CXCR5, FAM220A, ANXA6, CXCR4, CSHL1, KMT2A, OR10H5, CATSPER2, MICOS10-NBL1, IL21, MAPK1, ESPL1, RFPL4AL1, CSNK1A1, AVPR2, TREM2, ATP23, SOD1, JPH1, MIPEP, ANXA9, PID1, PLA2G10, PTPRS, RNF31, FFAR1, SLC49A4, MBL2, CYP1A2, TNF, HSF1, KCNQ3, SMU1, CLIC1, NUCLEOLIN, STARD4, CD8A, GRN, DERL2, ZNF488, DNAJB2, AP3D1, JUNB, ATP4A, NOP53, DAPL1, PDPN, SENP2, HMCES, CXCL1, CYP2U1, SH3BP5, PSMB7, CENPQ, CYP2D7, EPHB3, COPA, AGTR1, LYAR, DRAXIN, TMEM178A, MAPKAPK5, GLRB, FOXK2, ANO1, CXCL13, MORF4L1, SLC7A2, GM2A, HNF1A, EMC10, TIGAR, ATP2B1, SERPINA12, LARGE1, CYP8B1, XKR6, CHMP4B, CTHRC1, ENPP1, PIAS1, CFL1, ATP2B4, KCNJ15, LETMD1, CHMP4A, SFXN2, RIPPLY3, BRMS1, COX15, STK39, MRLN, FBL, SRPK1, HHEX, DCLK1, SYT1, THBD, PROM1, CTSH, TSHR, PDCD1, YY1, RYR2, NAF1, DDX18, ATG16L1, MPHOSPH8, CTSG, CCL7, CTNNBIP1, CERS2, NPHP3, CTNS, SHMT2, TLR6, DHX29, CAV1, ALDH1L1, ATP1B1, NPVF, CYP24A1, NFATC1, ADAMTS20, ATP6V0C, LMAN2L, SETMAR, SULT2A1, OR11H12, MIEF1, GNAQ, KCND3, PMAIP1, PPP1R9B, LAPTM5, SPICE1, BCL2L1, TBC1D25, ANAPC5, SPRY1, NPY5R, CCNG1, ARFIP1, ABCF1, ELOC, DHX36, MSH6, SLITRK5, LGALS1, CHTOP, INO80, DGKA, CD80, PDE4C, RPS6KB1, FGF12, CEL, DHX33, ADRA2A, USP46, ANKRD27, ITGAM, JUN, APOL1, CYP11A1, ESPN, PPARD, TJP3, RHOG, MAGT1, PDCD10, NELL2, BACE1, KAT14, CNIH4, SLC25A18, C12orf57, RDX, AK2, PPOX, CAMSAP3, CCT8, FDX1, REG3A, CFLAR
